Gene lists read by software from the paper's tables and supplementary files (Rummagene). Names were converted to human gene symbols, whatever the organism studied; row order is not kept.

Genes (1914): A3GALT2, AACS, AADAT, AARS1, AARS2, AASS, ABAT, ABCA1, ABCA10, ABCA12, ABCA13, ABCA2, ABCA3, ABCA4, ABCA5, ABCA6, ABCA7, ABCA8, ABCA9, ABCB1, ABCB10, ABCB11, ABCB4, ABCB5, ABCB6, ABCB7, ABCB8, ABCB9, ABCC1, ABCC10, ABCC11, ABCC12, ABCC2, ABCC3, ABCC4, ABCC5, ABCC6, ABCC8, ABCC9, ABCD1, ABCD2, ABCD3, ABCD4, ABCG1, ABCG2, ABCG4, ABCG5, ABCG8, ABHD14A-ACY1, ACAA1, ACAA2, ACACA, ACACB, ACAD8, ACADL, ACADM, ACADS, ACADSB, ACADVL, ACAT1, ACAT2, ACE, ACE2, ACER1, ACER2, ACER3, ACLY, ACO1, ACO2, ACOT1, ACOT2, ACOT4, ACOX1, ACOX2, ACOX3, ACSBG1, ACSBG2, ACSL1, ACSL3, ACSL4, ACSL5, ACSL6, ACSM1, ACSM2A, ACSM2B, ACSM3, ACSM4, ACSM5, ACSS1, ACSS2, ACSS3, ACY1, ACYP1, ACYP2, ADCY1, ADCY2, ADCY3, ADCY4, ADCY5, ADCY6, ADCY7, ADCY8, ADCY9, ADCYAP1, ADH1A, ADH1B, ADH4, ADH5, ADH6, ADH7, ADO, ADSL, AGK, AGL, AGMAT, AGPAT1, AGPAT2, AGPAT3, AGPAT4, AGPAT5, AGXT, AGXT2, AHCY, AHCYL1, AHCYL2, AK1, AK2, AK4, AK5, AK7, AK8, AKR1A1, AKR1B1, AKR1B10, AKR1C1, AKR1C2, AKR1C3, AKR1C4, AKR1D1, ALAS1, ALAS2, ALDH18A1, ALDH1A3, ALDH1B1, ALDH1L1, ALDH1L2, ALDH2, ALDH3A1, ALDH3A2, ALDH3B1, ALDH3B2, ALDH4A1, ALDH6A1, ALDH7A1, ALDH9A1, ALDOA, ALDOB, ALDOC, ALG1, ALG10, ALG10B, ALG11, ALG12, ALG2, ALG6, ALG8, ALG9, ALOX12, ALOX12B, ALOX15, ALOX15B, ALOX5, ALPG, ALPI, ALPL, ALPP, AMH, AMT, AMY1A, AMY1B, AMY1C, AMY2A, AMY2B, ANPEP, AOC2, AOC3, APEX2, APH1A, APOA1, APOA4, APOA5, AQP1, AQP2, AQP3, AQP4, AQP8, AQP9, ARG1, ARG2, ARPC5, ARPC5L, ARSB, ASH1L, ASIC2, ASL, ASNS, ASS1, ATF2, ATF4, ATF6B, ATG10, ATG12, ATG3, ATG4A, ATG4B, ATG4C, ATG4D, ATOX1, ATP1A1, ATP1A2, ATP1A3, ATP1A4, ATP1B1, ATP1B2, ATP1B3, ATP1B4, ATP2B1, ATP4B, ATP5MC1, ATP5MC2, ATP5MC3, ATP6V0A1, ATP6V0A2, ATP6V0A4, ATP6V0B, ATP6V0C, ATP6V0D1, ATP6V0D2, ATP6V0E1, ATP6V0E2, ATP6V1A, ATP6V1B1, ATP6V1B2, ATP6V1C1, ATP6V1C2, ATP6V1E1, ATP6V1E2, ATP6V1G1, ATP6V1G2, ATP6V1G3, AUH, B2M, B3GALNT1, B3GALT1, B3GALT2, B3GALT5, B3GAT1, B3GAT2, B3GNT2, B3GNT3, B3GNT4, B3GNT5, B3GNT6, B3GNT7, B4GALT1, B4GALT2, B4GALT3, B4GALT4, BAAT, BAK1, BAMBI, BAX, BBOX1, BCAT1, BCAT2, BCL2, BCL2L1, BDH1, BDH2, BDNF, BET1, BET1L, BHLHA15, BHMT, BHMT2, BIRC2, BIRC3, BIRC5, BIRC6, BIRC7, BIVM-ERCC5, BMAL1, BMP2, BMP4, BMP5, BMP6, BMP7, BMP8A, BMP8B, BOK, BPGM, BPNT1, BPNT2, BRCA2, BST1, BTG1, BTG2, BTG3, BTG4, BTK, C7, C8A, C8B, C9, CA1, CA12, CA13, CA14, CA2, CA3, CA4, CA5A, CA5B, CA6, CA7, CA8, CA9, CAD, CALM1, CALM2, CALM3, CALML3, CALML4, CALML5, CALML6, CARS1, CARS2, CASP1, CASP3, CASP7, CASP8, CASP9, CAV1, CAV2, CAV3, CBS, CCNB1, CCNB2, CCNB3, CCND1, CCND2, CCND3, CCNE1, CCNE2, CCNG1, CCNG2, CCS, CD36, CD38, CD3D, CD3E, CD4, CD68, CD79A, CD80, CD8A, CD8B, CDIPT, CDKN1A, CDKN1B, CDKN1C, CDO1, CDS1, CDS2, CEPT1, CERK, CERS1, CFTR, CHPF, CHPF2, CHPT1, CHRNA4, CHRNA6, CHRNA7, CHRNB2, CHST1, CHST11, CHST12, CHST13, CHST14, CHST15, CHST2, CHST3, CHST4, CHST6, CHST7, CHSY1, CHSY3, CKB, CKM, CKMT1A, CKMT1B, CKMT2, CKS1B, CKS2, CLOCK, CLTA, CLTB, CMA1, CNDP1, CNDP2, CNOT2, CNOT3, COLGALT1, COLGALT2, COQ3, COQ5, COX4I1, COX4I2, COX6A1, COX6A2, COX6B1, COX6B2, COX7A1, COX7A2, COX7A2L, COX7B, COX7B2, COX8A, COX8C, CP, CPLX1, CPLX2, CPLX3, CPLX4, CPS1, CPT1A, CPT1B, CPT1C, CPT2, CREB1, CREB3, CREB3L1, CREB3L2, CREB3L3, CREB3L4, CREB5, CRLS1, CRY1, CRY2, CRYL1, CS, CSAD, CSGALNACT1, CSGALNACT2, CTBP2, CTH, CTNNA1, CTNNA2, CTNNA3, CTSB, CTSC, CTSF, CTSG, CTSH, CTSK, CTSL, CTSO, CTSS, CTSV, CTSW, CTSZ, CYB5R1, CYB5R2, CYB5R3, CYB5R5, CYFIP1, CYP11A1, CYP11B1, CYP11B2, CYP17A1, CYP19A1, CYP1A1, CYP1A2, CYP1B1, CYP21A2, CYP24A1, CYP26A1, CYP26B1, CYP26C1, CYP27A1, CYP27B1, CYP2A6, CYP2B6, CYP2C18, CYP2C19, CYP2C8, CYP2C9, CYP2E1, CYP2J2, CYP2R1, CYP2S1, CYP2U1, CYP39A1, CYP3A4, CYP3A5, CYP3A7, CYP46A1, CYP4A11, CYP4F2, CYP4F3, CYP51A1, CYP7A1, CYP7B1, CYP8B1, DAGLA, DAGLB, DAO, DARS1, DARS2, DBT, DCP1A, DCP1B, DCT, DCTN5, DCTN6, DDC, DEGS1, DEGS2, DGAT1, DGAT2, DGKG, DGKK, DHCR7, DHDDS, DHFR, DHFR2, DHH, DHODH, DHRS9, DLAT, DLD, DLST, DMGDH, DNASE2, DNASE2B, DNTT, DYNLL1, DYNLL2, E2F1, E2F2, E2F3, EARS2, ECHDC1, ECHS1, ECI1, ECI2, EHHADH, EHMT1, EHMT2, EIF2S2, EIF4E, EIF4E1B, EIF4E2, EIF4EBP1, EIF4EBP2, EIF4EBP3, ELOVL1, ELOVL2, ELOVL3, ELOVL4, ELOVL5, ELOVL6, ELOVL7, EME1, EME2, ENO1, ENO2, ENO3, ENPEP, ENPP1, ENPP3, ENTPD1, ENTPD3, ENTPD4, ENTPD5, ENTPD6, ENTPD8, EPRS1, ERCC1, ERCC4, ERCC5, ETF1, ETS1, ETS2, ETV6, ETV7, EXT1, EXT2, EXTL1, EXTL2, EXTL3, EZH1, EZH2, FADD, FADS1, FADS2, FAH, FAHD1, FAN1, FARS2, FARSA, FASN, FAXDC2, FBP1, FBP2, FCF1, FCSK, FDPS, FGF1, FGF10, FGF11, FGF12, FGF13, FGF14, FGF16, FGF17, FGF18, FGF19, FGF2, FGF20, FGF21, FGF22, FGF23, FGF3, FGF4, FGF5, FGF6, FGF7, FGF8, FGF9, FOS, FOSB, FPGT, FRAT1, FRAT2, FUCA1, FUCA2, FUT1, FUT2, FUT3, FUT4, FUT5, FUT6, FUT7, FUT9, FXYD2, FXYD4, FZD1, FZD10, FZD2, FZD3, FZD4, FZD5, FZD6, FZD7, FZD8, FZD9, G6PC1, G6PC2, G6PC3, G6PD, GAA, GABARAP, GABARAPL1, GABARAPL2, GABRA1, GABRA2, GABRA3, GABRA4, GABRA5, GABRA6, GABRB1, GABRB2, GABRB3, GABRD, GABRE, GABRG1, GABRG2, GABRG3, GABRP, GABRQ, GABRR1, GABRR2, GAD1, GAD2, GADD45A, GADD45B, GADD45G, GADL1, GALM, GALNS, GALNT1, GALNT10, GALNT11, GALNT12, GALNT13, GALNT14, GALNT15, GALNT16, GALNT17, GALNT18, GALNT2, GALNT3, GALNT4, GALNT5, GALNT6, GALNT7, GALNT8, GALNT9, GALNTL5, GALNTL6, GANC, GAPDH, GAPDHS, GART, GBA1, GBE1, GBGT1, GCAT, GCDH, GCG, GCK, GCNT1, GCNT3, GCNT4, GCSH, GDF5, GDF6, GDF7, GFPT1, GFPT2, GFUS, GGPS1, GGT1, GGT5, GGT6, GGT7, GIP, GK, GK2, GLA, GLB1, GLDC, GLS, GLS2, GLUD1, GLUD2, GMDS, GMPPA, GMPPB, GNE, GNG10, GNG11, GNG12, GNG13, GNG2, GNG3, GNG4, GNG5, GNG7, GNG8, GNGT1, GNGT2, GNPAT, GNPDA1, GNPDA2, GNRH1, GNRH2, GNS, GOSR2, GOT1, GOT2, GPAM, GPAT2, GPT, GPT2, GPX1, GPX2, GPX3, GPX4, GPX5, GPX6, GPX7, GPX8, GRHPR, GRIA1, GRIA2, GRIA3, GRIA4, GRIN1, GRIN2A, GRIN2B, GRIN2C, GRIN2D, GRIN3A, GRIN3B, GRM2, GRM3, GSTA1, GSTA2, GSTA3, GSTA4, GSTA5, GSTK1, GSTM1, GSTM2, GSTM3, GSTM4, GSTM5, GSTO1, GSTO2, GSTP1, GSTT1, GSTT2, GSTT2B, GTF2A1, GTF2A1L, GTF2A2, GTF2E1, GTF2F1, GTF2F2, GTF2I, GTF2IRD1, GUCA1A, GUCA1B, GUCA1C, GUCY1A1, GUCY1A2, GUCY1B1, GUSB, GXYLT1, GXYLT2, GYG1, GYG2, GYPA, GYPB, GYPC, GYS1, GYS2, H6PD, HADH, HADHA, HADHB, HAO1, HAO2, HAP1, HARS1, HARS2, HBA1, HBA2, HBB, HDC, HEPH, HES1, HEXA, HEXB, HEXD, HHEX, HIBADH, HIBCH, HK1, HK2, HK3, HKDC1, HLA-A, HLA-B, HLA-C, HLA-DMA, HLA-DMB, HLA-DOA, HLA-DOB, HLA-DPA1, HLA-DPB1, HLA-DQA1, HLA-DQA2, HLA-DQB1, HLA-DRA, HLA-DRB1, HLA-DRB3, HLA-DRB4, HLA-DRB5, HLA-E, HLA-F, HLA-G, HMGCL, HMGCLL1, HMGCS1, HMGCS2, HMOX1, HMOX2, HNF1A, HNF1B, HNF4A, HNF4G, HPGDS, HPRT1, HPSE, HPSE2, HS2ST1, HS3ST1, HS3ST2, HS3ST3A1, HS3ST3B1, HS3ST5, HS6ST1, HS6ST2, HS6ST3, HSD17B12, HSD17B4, HSD17B6, HSD17B7, HSD3B7, HSPA1A, HSPA1B, HSPA1L, HSPA2, HSPA4, HSPA5, HSPA6, HSPA8, HYAL1, HYAL2, HYAL3, HYAL4, IARS1, IARS2, IDH1, IDH2, IDH3A, IDH3B, IDH3G, IDI1, IDI2, IDO1, IDO2, IDS, IDUA, IFNA1, IFNA10, IFNA13, IFNA14, IFNA16, IFNA17, IFNA2, IFNA21, IFNA4, IFNA5, IFNA6, IFNA7, IFNA8, IFNB1, IFNE, IFNG, IFNK, IFNW1, IGF1, IHH, IL10, IL12A, IL13, IL2, IL2RG, IL3, IL4, IL4I1, IL5, IL6, IL7R, IMMP1L, IMMP2L, IMPA1, IMPA2, INHBA, INHBB, INHBC, INHBE, INPP1, INPP5A, INPP5E, INPP5J, INPP5K, INS, IP6K1, IP6K2, IP6K3, IPMK, ISY1, ISY1-RAB43, ITGA2B, ITGA3, ITGA4, ITGA5, ITGA6, ITGA7, ITGA8, ITGA9, ITGAV, ITPKA, ITPKB, ITPKC, IVD, JMJD7-PLA2G4B, JUN, KARS1, KCNMB1, KCNMB2, KCNMB3, KCNMB4, KDELR1, KDELR2, KDELR3, KLK1, KLK2, KMO, KMT2A, KMT2B, KMT2C, KMT2D, KMT2E, KYAT1, KYAT3, KYNU, LAMP1, LAMP2, LAMP3, LAPTM4A, LAPTM4B, LAPTM5, LARS1, LARS2, LCAT, LCLAT1, LCT, LDHA, LDHAL6A, LDHAL6B, LDHB, LDHC, LEF1, LEFTY1, LEFTY2, LFNG, LIG1, LIG3, LIG4, LIPC, LIPG, LIPT1, LIPT2, LNPEP, LPCAT4, LPGAT1, LPL, LSM1, LSM2, LSM3, LSM4, LSM5, LSM6, LSM7, LTC4S, MAGOH, MAGOHB, MAML1, MAML2, MAML3, MAN1A1, MAN1A2, MAN1B1, MAN1C1, MAN2A1, MAN2A2, MAN2B1, MAN2B2, MAN2C1, MANBA, MAOA, MAOB, MARCKS, MARCKSL1, MARS2, MAT1A, MAT2A, MBD4, MBOAT1, MCAT, MCCC2, MCM2, MCM3, MCM4, MCM5, MCM6, MCM7, MDH1, MDH2, ME1, ME2, ME3, MED12, MED12L, MED13, MED13L, MFNG, MGAM, MGAT4A, MGAT4B, MGAT4C, MGST1, MGST2, MGST3, MLH1, MLH3, MMP1, MNX1, MOB1A, MOB1B, MOCS2, MOCS3, MOGAT1, MOGAT2, MOGAT3, MPST, MPV17, MPV17L, MPV17L2, MRPL11, MRPL13, MRPL14, MRPL15, MRPL16, MRPL18, MRPL22, MRPL23, MRPL24, MRPL32, MRPL33, MRPL4, MRPS11, MRPS14, MRPS7, MSH2, MSH3, MSH6, MSMO1, MT1A, MT1B, MT1E, MT1F, MT1G, MT1H, MT1HL1, MT1M, MT1X, MT2A, MTFMT, MTHFD1, MTHFD1L, MTHFD2, MTHFD2L, MTHFS, MTR, MTTP, MUS81, MUTYH, MVD, MVK, NADK, NADK2, NAGA, NAGLU, NAMPT, NARS1, NARS2, NAT1, NAT2, NBN, NDST1, NDST2, NDST3, NDST4, NDUFC2, NDUFC2-KCTD14, NEIL1, NEIL2, NEIL3, NEU1, NEU2, NEU3, NEU4, NEUROD1, NEUROG3, NGF, NGFR, NKX2-2, NKX6-1, NLN, NLRC4, NME1, NME1-NME2, NME2, NME3, NME4, NME6, NME7, NMNAT1, NMNAT2, NMNAT3, NOB1, NODAL, NOP56, NOP58, NOS1, NOS2, NOS3, NOTCH3, NOTCH4, NPAS2, NR1D1, NR5A2, NSD1, NSD2, NSD3, NSDHL, NT5C, NT5C1A, NT5C1B, NT5C1B-RDH14, NT5C2, NT5C3A, NT5C3B, NT5M, NTF3, NTF4, NTHL1, NUP133, NUS1, NXF3, NXT1, NXT2, OGDH, OGDHL, OGG1, OLAH, ONECUT1, OXCT1, OXCT2, OXSM, P4HA3, PAFAH1B2, PANK1, PANK2, PANK3, PANK4, PAPSS1, PAPSS2, PARP1, PARP2, PARP3, PARP4, PARS2, PAX4, PAX6, PC, PCCA, PCCB, PCK1, PCK2, PDE10A, PDE11A, PDE1B, PDE1C, PDE2A, PDE3A, PDE3B, PDE4A, PDE4B, PDE4C, PDE4D, PDE6A, PDE6B, PDE7A, PDE7B, PDGFA, PDGFB, PDHA1, PDHA2, PDHB, PDSS1, PDSS2, PDX1, PDXP, PELO, PER1, PER2, PER3, PEX11A, PEX11B, PEX11G, PEX12, PFKFB1, PFKFB2, PFKFB3, PFKFB4, PFKL, PFKM, PFKP, PFN1, PFN2, PFN3, PFN4, PGAM1, PGAM2, PGAM4, PGK1, PGK2, PGLS, PGM1, PGM2, PGM2L1, PGM3, PGS1, PHGDH, PHOSPHO2, PI4K2A, PI4K2B, PIGB, PIGG, PIGN, PIGO, PIGZ, PIK3CA, PIK3CB, PIK3CD, PIK3CG, PIK3R3, PIP4K2A, PIP4K2B, PIP4K2C, PIP4P1, PIP4P2, PIP5K1A, PIP5K1B, PIP5K1C, PIP5KL1, PIPOX, PIWIL1, PIWIL2, PIWIL3, PIWIL4, PKLR, PKM, PLA2G10, PLA2G12A, PLA2G12B, PLA2G15, PLA2G1B, PLA2G2A, PLA2G2C, PLA2G2D, PLA2G2E, PLA2G2F, PLA2G3, PLA2G4A, PLA2G4B, PLA2G4C, PLA2G4D, PLA2G4E, PLA2G4F, PLA2G5, PLA2G6, PLA2G7, PLB1, PLD3, PLD4, PLIN1, PLIN2, PLIN5, PMS2, PNLIP, PNLIPRP1, PNLIPRP3, PNP, POC1B-GALNT4, POFUT1, POFUT2, POLA1, POLA2, POLB, POLD1, POLD2, POLE, POLE2, POLH, POLI, POLK, POLL, POLM, POLR1A, POLR1B, POLR1C, POLR1D, POLR1F, POLR1H, POLR2A, POLR2B, POLR2C, POLR2G, POLR2H, POLR2I, POLR2J, POLR2J2, POLR2J3, POLR3A, POLR3B, POLR3G, POLR3GL, POLR3H, POLR3K, POMT1, POMT2, POP5, POP7, PPA1, PPA2, PPARG, PPAT, PPP1R3A, PPP1R3B, PPP1R3C, PPP1R3D, PPP1R3E, PPT1, PRKAG1, PRKAG2, PRKAG3, PRKCA, PRKCB, PRKCG, PRODH, PRODH2, PRPF38A, PRPF38B, PRPS1, PRPS1L1, PRPS2, PSAT1, PSEN1, PSEN2, PSMA1, PSMA2, PSMA3, PSMA4, PSMA5, PSMA6, PSMA7, PSMA8, PSMB1, PSMB10, PSMB11, PSMB2, PSMB3, PSMB4, PSMB5, PSMB6, PSMB7, PSMB8, PSMB9, PSMD11, PSMD12, PSMD13, PSMD14, PSMD3, PSMD6, PSMD7, PSME1, PSME2, PSME3, PTDSS1, PTDSS2, PTGES, PTGIS, PTPRC, PTTG1, PTTG2, PXMP2, PYCR1, PYCR2, PYCR3, PYGB, PYGL, PYGM, QDPR, QPRT, RAD51, RAD51B, RAD51C, RAD51D, RAMP1, RAMP2, RAMP3, RARS1, RARS2, RASSF1, RASSF2, RASSF4, RASSF6, RCVRN, RDH16, RDH5, REV1, RFC1, RFC2, RFC3, RFC4, RFC5, RFNG, RGS9, RIMKLA, RIMKLB, RNASEH1, RNASEH2A, RORA, RORB, RORC, RPA1, RPA2, RPA3, RPA4, RPL10, RPL10L, RPL12, RPL13A, RPL15, RPL17, RPL17-C18orf32, RPL18, RPL22, RPL22L1, RPL23, RPL23A, RPL26, RPL26L1, RPL27A, RPL36A, RPL36A-HNRNPH2, RPL36AL, RPL37, RPL37A, RPL4, RPL5, RPLP0, RPLP1, RPLP2, RPP25, RPP25L, RPS14, RPS24, RPS27, RPS27L, RPS29, RPS5, RPS9, RXRA, RXRB, RXRG, SARDH, SARS2, SAV1, SC5D, SCARB1, SCD, SCD5, SCLY, SCNN1A, SCNN1B, SCNN1G, SCP2, SDC1, SDC2, SDS, SDSL, SEC11A, SEC11C, SEC22B, SEC61A1, SEC61A2, SELENOI, SEPHS1, SEPHS2, SEPSECS, SESN1, SESN2, SESN3, SETD2, SETD3, SETD7, SETDB1, SETDB2, SETMAR, SFN, SGCB, SGCD, SGCG, SGMS2, SGPP1, SGPP2, SGSH, SHH, SHMT1, SHMT2, SHROOM1, SI, SIRT3, SIRT6, SLC11A1, SLC11A2, SLC19A1, SLC19A2, SLC19A3, SLC26A3, SLC26A6, SLC26A9, SLC27A1, SLC27A2, SLC27A4, SLC27A5, SLC27A6, SLC44A1, SLC44A2, SLC44A3, SLC44A4, SLC44A5, SLC4A2, SLC4A4, SLC4A5, SLX1A, SLX1B, SMG5, SMG6, SMG7, SMS, SMUG1, SNAP23, SNAP29, SOAT1, SOAT2, SOD1, SPAM1, SPDYA, SPDYC, SPDYE1, SPDYE2, SPDYE2B, SPDYE3, SPDYE4, SPHK1, SPHK2, SPR, SRD5A1, SRD5A3, SRM, SRP14, SRP9, SRR, SSBP1, ST20-MTHFS, ST3GAL1, ST3GAL2, ST3GAL3, ST3GAL4, ST3GAL5, ST3GAL6, ST6GAL1, ST6GAL2, ST6GALNAC1, ST6GALNAC3, ST6GALNAC4, ST6GALNAC5, ST6GALNAC6, ST8SIA1, ST8SIA5, STEAP1, STEAP2, STT3A, STT3B, STX10, STX11, STX16, STX17, STX19, STX1A, STX1B, STX2, STX3, STX4, STX5, STX6, STX7, STX8, SUCLA2, SUCLG1, SUCLG2, SUV39H1, SUV39H2, TAF11, TAF13, TAF4, TAF4B, TAF6, TAF6L, TAF7, TAF7L, TAF8, TAF9B, TAP1, TAP2, TAPBP, TARS1, TARS2, TARS3, TAS2R1, TAS2R10, TAS2R13, TAS2R14, TAS2R16, TAS2R19, TAS2R20, TAS2R3, TAS2R30, TAS2R31, TAS2R38, TAS2R39, TAS2R4, TAS2R40, TAS2R41, TAS2R43, TAS2R46, TAS2R5, TAS2R50, TAS2R60, TAT, TBP, TBPL1, TBPL2, TBXAS1, TCF7, TCF7L1, TCF7L2, TCIRG1, TCN2, TDG, TEAD1, TEAD2, TEAD3, TEAD4, TGFB1, TGFB2, TGFB3, THOP1, TKT, TKTL1, TKTL2, TM7SF2, TMLHE, TNFRSF13C, TNFRSF17, TNFRSF1A, TOB1, TOB2, TOMM40, TOMM40L, TOP3B, TOPBP1, TPH1, TPH2, TRAK2, TREH, TST, TUBA1A, TUBA1B, TUBA1C, TUBA3C, TUBA3D, TUBA3E, TUBA4A, TUBA8, TUBAL3, TUBB, TUBB1, TUBB2A, TUBB2B, TUBB4A, TUBB4B, TUBB6, TUBB8, TXNRD1, TXNRD2, TXNRD3, TYR, TYRP1, UAP1, UAP1L1, UGDH, UGP2, UGT1A1, UGT1A10, UGT1A3, UGT1A4, UGT1A5, UGT1A6, UGT1A7, UGT1A8, UGT1A9, UGT2A1, UGT2A2, UGT2A3, UGT2B10, UGT2B11, UGT2B15, UGT2B17, UGT2B28, UGT2B4, UGT2B7, UMPS, UNG, UPB1, UPF3A, UPF3B, UPP1, UPP2, URM1, UST, UTP14A, UTP14C, UXS1, VAMP1, VAMP2, VAMP3, VAMP4, VAMP5, VAMP7, VAMP8, VANGL1, VANGL2, VARS1, VARS2, VCL, VDAC1, VDAC2, VDAC3, VKORC1, VKORC1L1, VNN1, VNN2, VTI1A, VTI1B, WARS1, WARS2, WASF1, WASF2, WASF3, WNT1, WNT10A, WNT10B, WNT11, WNT16, WNT2, WNT2B, WNT3, WNT3A, WNT4, WNT5A, WNT5B, WNT6, WNT7A, WNT7B, WNT8A, WNT8B, WNT9A, WNT9B, WWC1, WWTR1, XIAP, XRCC1, XRCC2, XRCC3, XRCC5, XRCC6, XRN1, XYLT1, XYLT2, YAP1, YARS1, YARS2, YKT6, YWHAB, YWHAE, YWHAG, YWHAH, YWHAQ, YWHAZ, ZAP70, ZBP1
Column: 12864_2017_4423_MOESM1_ESM.xlsx-SHP_DRIVER-dfer
Caption: Additional file **1**  Shows potential driver genes for each pathway and network. (XLSX 415 kb)

Genes (467): ABAT, ABCA1, ABO, ACAA1, ACAA2, ACADM, ACADS, ACAT1, ACAT2, ACER3, ACO1, ACO2, ACOX1, ACP1, ACSS2, AGA, AGL, AGTR2, AJUBA, AK2, AKR1B10, AKR1C4, AKR1D1, ALAS2, ALDH1L1, ALDH2, ALDH3A1, ALDH3B1, ALDH3B2, ALDH5A1, ALDH6A1, ALDH7A1, ALDH9A1, ALDOA, ALDOB, ALG13, ALG3, ALG5, ALG8, ALG9, ALPI, ALPL, ALPP, AMT, AMY2A, ANPEP, APAF1, APH1A, APOA1, APOA4, APOB, ARG1, ARHGEF2, ARPC5, ARSB, ASAH1, ASIC2, ATG14, ATG3, ATG4C, ATP1A1, ATP1A2, ATP1B1, ATP4B, ATP6V1A, ATP6V1D, ATP6V1E1, B3GALT1, B3GALT2, B3GALT5, B3GNT4, B4GALT1, B4GALT2, BCKDHA, BCKDHB, BCL2L1, BHLHE41, BID, BIRC6, BRCA1, BST1, C8G, CA1, CA12, CA2, CA4, CA7, CACNA1A, CACNA1B, CALM1, CASP8, CBS, CD38, CD8A, CDC42, CDH1, CDO1, CES2, CHRNA4, CHST10, CHSY1, CLOCK, CNGA1, CNGB1, CPA3, CPLX2, CPOX, CPS1, CREB1, CREBBP, CRY1, CRYL1, CSAD, CSNK1G1, CSNK1G2, CTBP2, CTH, CTSA, CTSG, CUL1, CUL3, CYP1A2, CYP27A1, CYP2A6, CYP2C19, CYP2C9, CYP51A1, CYP7A1, DAPK2, DBT, DCLRE1C, DCTN2, DCTN4, DCTN6, DDC, DEGS1, DERA, DGAT1, DHCR7, DLD, DLST, DNM1, DPAGT1, DPYS, DRD2, EBP, ECHDC1, ECI2, ELOVL5, ELOVL6, ENPP1, EP300, EPRS1, FADS1, FADS2, FBP1, FBXL3, FDPS, FECH, FEN1, FH, FTCD, FTH1, FUCA1, FUCA2, FUT6, FXYD2, GAA, GABARAP, GABARAPL1, GABARAPL2, GABRA1, GABRA4, GABRA5, GABRB1, GABRB3, GABRD, GALE, GALK1, GALNS, GALNT1, GALNT12, GALNT3, GALNT6, GALNT7, GBE1, GCK, GCNT1, GCNT3, GFUS, GGCX, GLA, GLDC, GLI3, GLS, GLS2, GLUL, GMDS, GNAT1, GNB1, GNGT1, GOT2, GPI, GRIA2, GRIN2A, GRIN2B, GRIN2C, GRM1, GSK3B, GUCA1A, GUCY2F, GYS1, GZMB, HADHA, HADHB, HAO2, HEXA, HEXB, HGD, HIBCH, HK2, HLA-DMB, HLA-DOA, HLA-DOB, HLA-DPB1, HLA-DQA1, HLA-DQA2, HLA-DRB5, HLA-G, HMGB1, HMGCL, HMGCR, HMGCS1, HNF1A, HNF4A, HNMT, HPD, HS3ST2, HS3ST3B1, HS6ST1, HSD17B4, HSD3B1, HSPA5, HTR1A, HTR1D, HTR1E, HTR1F, HTRA2, HYAL4, IAPP, IDH3B, IDI1, IFNG, IL2RG, INS, IRF7, IRS1, ITGB7, JAK3, JMJD7-PLA2G4B, KCNJ1, KHK, KIR3DL2, KLRD1, LARS2, LCT, LDHB, LDLR, LEF1, LIMD1, MAD2L1, MAML1, MAML3, MAN1A2, MAN2B1, MANBA, MAOA, MAOB, MCCC1, MCM3, MCM6, MDH1, MDH2, MLH1, MRE11, MSH6, MSMO1, MTHFD1, MTHFR, MTHFS, MTR, MVD, MVK, MYL4, NADSYN1, NAGA, NAMPT, NAPA, NAT2, NDST4, NEU1, NEUROD1, NNMT, NOS3, NOTCH2, NR1D1, NSDHL, NT5C3A, OGDH, OTC, PAFAH2, PAX6, PC, PCCA, PCCB, PCNA, PDE6A, PDE6B, PDHA1, PECR, PER1, PER3, PFKM, PGD, PGM1, PIGB, PIGF, PIGN, PIK3C3, PIK3R3, PIP5K1B, PKLR, PLA2G12B, PLA2G1B, PLA2G2A, PLA2G2D, PLA2G2E, PLA2G2F, PNLIPRP1, POLA1, POLA2, POLD1, POLD2, POLE2, POLE3, POLR2F, POLR2J, POLR2J2, POLR2K, PPP1R1B, PRKDC, PSMA1, PSMA7, PSMB1, PSMB5, PSMB7, PSMC2, PSMD1, PSMD11, PSMD12, PSMD13, PSMD14, PSMD2, PSMD3, PSMD4, PSMD8, PTAFR, PTCH1, PTS, RAB11B, RAB5A, RAD54B, RAD54L, RAG1, RCVRN, REN, RFC1, RFC2, RFC3, RFC4, RGS9, RHO, RPA1, RPA2, RPA3, RPL32, RPN1, RPN2, SAG, SAV1, SC5D, SCD, SCP2, SDHA, SDHD, SEC11A, SEC11C, SEC61A1, SEC62, SHMT1, SLC24A1, SLC27A5, SLC30A1, SLC4A4, SMO, SMPD1, SMURF2, SOAT2, SPCS2, SPCS3, SPHK1, SPR, SPTLC1, SQLE, SRP14, SRP19, SRP54, SRPRB, ST3GAL5, ST8SIA1, STAT5A, STT3A, STX11, STX1A, STX1B, SUCLG1, SUFU, TAF15, TAP1, TAPBP, TARS2, TAT, TCF7, TDG, TEAD3, TKT, TNFRSF1A, TOP3A, TSC2, TUBA1A, TUBA1B, TUBA1C, TYMS, UGCG, UGDH, UGT1A8, UGT2A1, UGT2A3, UGT2B10, UGT2B11, UGT2B15, ULK2, UNG, UPB1, UQCRC1, UROD, VAMP2, VAMP5, VKORC1, VNN1, WARS1, XDH, XIAP, XRCC4, XRCC5, XYLT2, YAP1
Column: 12864_2017_4423_MOESM1_ESM.xlsx-CO_DRIVER-dfer
Caption: Additional file **1**  Shows potential driver genes for each pathway and network. (XLSX 415 kb)

Genes (50): ACAT1, ACSL5, ALDH1A3, ALPP, B3GALT6, B4GALT3, BHLHE41, BPNT1, CHST2, DCLRE1C, ETS1, FUCA2, GAD1, GADL1, GGCX, GGT5, GLB1, GNB1, GOT2, GUCA1B, HK1, HK2, HMGCLL1, IL9, ITGA1, MCAT, MPST, NEU3, OLAH, PAH, PANK3, PAPSS2, PDXK, PECR, PHOSPHO2, PIGL, PIGO, PIGZ, PLA2G6, PNPO, POLE, POLR1C, PPCDC, RAD50, RHO, SUOX, TAF9B, TAT, VKORC1L1, WEE2
Column: 12864_2017_4423_MOESM1_ESM.xlsx-GI_DRIVER-dfer
Caption: Additional file **1**  Shows potential driver genes for each pathway and network. (XLSX 415 kb)

Genes (1393): AADAT, AARS1, ABAT, ABCA1, ABCC4, ABCC8, ABCD1, ABCD2, ABCD3, ABCG1, ABCG4, ABCG5, ABCG8, ABHD5, ABRAXAS1, ACAA1, ACAA2, ACACA, ACADL, ACAT1, ACAT2, ACE, ACE2, ACO2, ACOX1, ACOX2, ACOX3, ACSF3, ACSL3, ACSL4, ACSL5, ACSL6, ACSS2, ADCY1, ADCY2, ADCY3, ADCY5, ADCY6, ADCY8, ADCYAP1R1, ADH1A, ADH5, ADI1, ADIPOQ, ADORA1, ADRA1A, ADRA1B, ADRB3, ADSL, ADSS1, AGL, AGPAT2, AGPAT4, AGPS, AGT, AGTR1, AGTR2, AGXT, AHCYL2, AJUBA, AKR1A1, AKR1B1, AKR7A2, AKR7A3, AKT1S1, ALAD, ALAS2, ALDH18A1, ALDH1B1, ALDH3B1, ALDH4A1, ALDH5A1, ALDH7A1, ALDH9A1, ALDOA, ALDOB, ALDOC, ALG3, ALOX12, ALOX5, ALPG, ALPP, ALS2, AMDHD2, AMHR2, AMT, AMY1A, ANAPC13, AOC1, AP1S1, AP1S2, AP2A1, AP2A2, AP2S1, AP3B2, AP3S1, AP3S2, AP4B1, AP4E1, AP4M1, APAF1, APC2, APEX1, APEX2, APH1A, APH1B, APIP, APOA1, APOB, APOC3, APOL1, ARAF, ARG1, ARG2, ARHGAP10, ARNT, ARPC1B, ARPC5, ARPC5L, ARSA, ASAH1, ASAP3, ASGR1, ASIC2, ASL, ASS1, ATG10, ATG12, ATG13, ATG14, ATG16L1, ATG16L2, ATG3, ATG4A, ATG4B, ATG4D, ATG5, ATG7, ATIC, ATOX1, ATP1A1, ATP2A1, ATP2B1, ATP2B4, ATP4B, ATP5MC1, ATP6AP1, ATP6AP2, ATP6V0A1, ATP6V0A2, ATP6V0B, ATP6V0C, ATP6V0D1, ATP6V0E1, ATP6V1A, ATP6V1B1, ATP6V1B2, ATP6V1C1, ATP6V1D, ATP6V1E1, ATP6V1E2, ATP6V1F, ATP6V1G1, ATP6V1G2, ATP6V1H, ATP7A, AVP, AVPR2, AXIN2, AZI2, B4GALT1, BABAM2, BAK1, BAMBI, BAX, BBC3, BCKDHA, BCKDHB, BCL2, BCL2L1, BCL2L11, BCL2L13, BECN1, BET1, BET1L, BHLHE40, BHLHE41, BID, BIRC2, BIRC3, BIRC5, BIRC6, BIRC7, BLM, BLVRA, BLVRB, BMAL1, BMP15, BMP5, BMP6, BMP7, BMPR1A, BNIP1, BOC, BRAF, BRCA2, BRCC3, BRIP1, BTC, C1GALT1, C1GALT1C1, C1QB, C1QC, C1R, C1S, C2, C3, C3AR1, C4A, C4B, C4BPB, C5, C6, C7, C8A, C8B, C8G, C9, CA2, CA4, CA9, CACNA1C, CACNA1D, CACNB1, CACNB2, CACNB3, CAD, CALB1, CALM3, CALY, CAMK1G, CAMK2A, CAMK2B, CAMK2D, CAMK2G, CAMKK1, CARD10, CARS1, CASP12, CASP3, CASP7, CASP8, CASP9, CAT, CCL25, CCL28, CCNB3, CCNE2, CCNG1, CCNH, CCR10, CCR9, CCS, CD14, CD19, CD22, CD28, CD3D, CD3E, CD40LG, CD72, CD74, CD79A, CD80, CD86, CD8A, CD8B, CDC26, CDIPT, CDK7, CDON, CDS1, CES1, CFB, CFH, CFI, CGA, CHAD, CHRNA4, CHRNB2, CHRNE, CHRNG, CIRSR, CKB, CKM, CLCA1, CLDN14, CLDN18, CLDN19, CLDN6, CLDN8, CLOCK, CLPS, CLTB, CLTCL1, CMA1, CNDP1, CNDP2, CNGA1, CNGA2, CNGA3, CNOT2, CNOT3, CNOT6, CNOT6L, CNOT7, COL11A1, COL1A2, COL2A1, COL4A1, COL4A5, COL4A6, COL5A1, COL5A2, COL5A3, COL6A1, COL7A1, COL9A1, COL9A2, COL9A3, COMP, COQ3, COQ6, COX10, COX15, COX5A, COX5B, COX7A2, CPB2, CPLX2, CR1, CREB3L1, CREB3L3, CREB3L4, CREB5, CRH, CRHR1, CRLS1, CRY1, CRY2, CS, CSNK1A1L, CSNK1D, CSTF2T, CTLA4, CTNNA3, CTSG, CTU1, CTU2, CUBN, CXCL1, CXCL10, CXCL12, CYCS, CYP11A1, CYP11B1, CYP11B2, CYP2C9, CYP2D6, CYP3A4, DAO, DAPK1, DAPK3, DARS1, DARS2, DBT, DCLRE1C, DCP1B, DCT, DCTN1, DCTN4, DCTN5, DCTN6, DDC, DDOST, DGAT1, DGKD, DGKH, DGKZ, DHH, DHRS4, DIABLO, DIS3L, DLAT, DLD, DLL1, DLL4, DLST, DNA2, DNTT, DOCK1, DOT1L, DPM1, DPM2, DPM3, DRD2, DSC2, DTX1, DYNC1I2, DYNC1LI1, DYNC1LI2, DYNC2H1, DYNC2LI1, ECHS1, ECI1, EDC3, EHHADH, EHMT1, EHMT2, EIF4EBP2, ELMO2, ELMO3, ELOVL1, EME1, EME2, ENO3, ENOPH1, ENPEP, EPRS1, ERCC1, ERCC2, ERCC3, ERCC5, ERCC6, ERCC8, EREG, ETS1, ETS2, ETV6, EXO1, EXOSC1, EXOSC3, EXOSC6, EXOSC7, EXOSC8, EXOSC9, EXT1, EXT2, EZH1, F10, F11, F13B, F2, F2RL3, F3, F9, FABP1, FADS2, FAN1, FANCA, FANCB, FANCC, FANCD2, FANCE, FANCF, FANCG, FANCL, FANCM, FARS2, FARSA, FARSB, FAS, FBXL3, FBXO43, FBXW11, FCAR, FCER1A, FCER1G, FCGR1A, FCGR2B, FDPS, FECH, FEN1, FFAR1, FGF5, FH, FLT3LG, FNTA, FNTB, FOSB, FOXA2, FPGS, FSHB, FSHR, FTH1, FTL, FXYD2, FZD1, FZD2, FZD5, FZD6, FZD8, FZD9, G6PD, GAB2, GABARAP, GABARAPL1, GABARAPL2, GABBR1, GABBR2, GABRA1, GABRA3, GABRA4, GABRB2, GABRG1, GABRG2, GABRG3, GABRQ, GABRR1, GABRR2, GAD1, GAD2, GADD45B, GAL3ST1, GALE, GALNS, GALT, GART, GAS1, GATC, GBE1, GCH1, GCK, GCLC, GCLM, GCSH, GDF5, GDF6, GDF7, GGPS1, GH2, GLA, GLB1, GLDC, GLI1, GLI2, GLI3, GLO1, GLUD1, GMPPA, GMPPB, GMPS, GNAQ, GNAS, GNAT1, GNAT3, GNB1, GNB2, GNB3, GNB4, GNG10, GNG11, GNG13, GNG2, GNG3, GNG4, GNG5, GNG7, GNG8, GNGT1, GNGT2, GNPDA1, GNPDA2, GNPNAT1, GNRH1, GNRHR, GOSR1, GOSR2, GOT1, GOT2, GP5, GPAA1, GPI, GPR161, GPSM1, GRIA1, GRIA2, GRIA3, GRIA4, GRID2, GRIN1, GRIN2A, GRIN2B, GRIN2C, GRIN2D, GRIN3A, GRIN3B, GRK1, GRK3, GSTA1, GSTA2, GSTM1, GSTM2, GSTM3, GSTO1, GSTT1, GTF2A1, GTF2A2, GTF2E1, GTF2E2, GTF2F1, GTF2H1, GTF2H2, GTF2H3, GTF2H4, GTF2H5, GUCA1A, GUCA1B, GUCY1B1, GUCY2D, GUCY2F, GUSB, GYG1, GYG2, GYS1, GYS2, HAAO, HADH, HADHA, HADHB, HAGH, HAO2, HBA1, HBA2, HBB, HEXA, HEXB, HGF, HHIP, HIBCH, HK1, HK2, HLA-DMA, HLA-DMB, HLA-DOA, HLA-DOB, HLA-DPA1, HLA-DPB1, HLA-DQA1, HLA-DQA2, HLA-DQB1, HLA-DRA, HLA-DRB1, HLA-DRB5, HLA-E, HLA-F, HLA-G, HMBS, HMGCR, HMGCS1, HMGCS2, HMOX1, HNF1A, HNF1B, HNF4A, HPR, HRH3, HSD17B12, HSD17B4, HSD17B7, HSD3B2, HTN1, HTN3, HTR1A, HTR1B, HTR1D, HTR1F, HTR6, HTRA2, IAPP, IARS1, ICOS, ICOSLG, IDH1, IDH3A, IDH3B, IDH3G, IDO1, IFIH1, IFITM1, IFNA14, IFNA2, IFNA4, IFNA7, IFNA8, IFNB1, IFNG, IFNGR1, IFNGR2, IGF1, IGF1R, IHH, IL12A, IL12B, IL12RB1, IL12RB2, IL13, IL15, IL18, IL18RAP, IL21, IL21R, IL23A, IL23R, IL2RG, IL3, IL4, IMPDH1, IMPDH2, INHBB, INHBC, INPP4A, INPP5D, INPPL1, INS, INSR, IRAG1, IRF3, IRF7, IRS1, IRS2, ITGA10, ITGA11, ITGA8, ITGA9, ITGAL, ITGAM, ITGB6, ITGB8, ITPKA, ITPKB, ITPR2, ITPR3, JAG1, JAG2, JAK3, KARS1, KCNE2, KCNJ1, KCNJ15, KCNJ16, KCNJ3, KCNJ6, KCNJ9, KCNMB2, KCNQ1, KCNQ3, KIR2DL1, KIR2DL2, KIR2DL3, KIR2DS1, KIR2DS2, KIR3DL1, KIR3DL2, KLRC1, KLRC2, KLRD1, KMO, KMT2C, KMT2D, KRAS, LALBA, LARS1, LAT, LATS1, LATS2, LCK, LDHA, LDHAL6A, LDHAL6B, LEP, LFNG, LHB, LHCGR, LIF, LIG1, LIG3, LIG4, LIMD1, LIPE, LIPF, LPAR1, LRAT, LSM7, LTB, LTBR, LTC4S, LY96, MADCAM1, MAFA, MAML1, MAML2, MAML3, MAOB, MAP2K1, MAP2K2, MAP2K6, MAPK1, MAPK3, MAPKAPK3, MAS1, MASP1, MASP2, MAVS, MBL2, MCCC1, MCM3, MDH1, MDH2, MDM4, MEP1A, MEP1B, MFNG, MLH1, MLH3, MLYCD, MNAT1, MOB1A, MOB1B, MOCS2, MOCS3, MPHOSPH10, MPI, MRE11, MS4A2, MSH2, MSH3, MSH6, MSMO1, MTAP, MTHFD1, MTMR1, MTTP, MUC5B, MUC7, MUTYH, MVD, MVK, MYL7, NADK2, NAGS, NAIP, NARS1, NBN, NCAM1, NCAM2, NCOA4, NDUFA12, NDUFS7, NEIL1, NEU1, NEUROD1, NF2, NFS1, NHEJ1, NHERF2, NLRC4, NLRX1, NOG, NOS1, NOTCH2, NOTCH3, NOTCH4, NPAS2, NPR1, NPY1R, NRG1, NRG2, NRG3, NSDHL, NTF3, NTNG1, NUDT7, NXF3, NXT1, NXT2, OGDH, OGG1, OLR1, ONECUT1, OTC, OXSM, P2RX1, P2RX2, P2RX3, P2RY12, PAFAH1B1, PAFAH1B2, PAFAH1B3, PALB2, PAOX, PAPSS1, PAPSS2, PARP2, PARP3, PC, PCCA, PCCB, PCNA, PDCD1LG2, PDE1A, PDE1B, PDE3B, PDGFD, PDHA1, PDHA2, PDHB, PDSS1, PDX1, PECR, PER1, PER2, PER3, PEX1, PEX11A, PEX11B, PEX11G, PEX12, PEX13, PEX16, PEX2, PEX26, PEX3, PEX5, PEX5L, PFKL, PFKM, PFKP, PGAM2, PGLS, PGM1, PGM2, PGM3, PHGDH, PIGA, PIGC, PIGF, PIGG, PIGH, PIGK, PIGM, PIGO, PIGP, PIGQ, PIGS, PIGT, PIGU, PIGX, PIGY, PIK3C3, PIK3CA, PIK3CB, PIK3CD, PIK3CG, PIK3R2, PIK3R3, PIK3R4, PIK3R5, PIP5K1A, PIP5K1B, PIP5K1C, PIP5KL1, PLA2G1B, PLA2G2A, PLA2G4A, PLA2G4C, PLA2G4D, PLA2G5, PLCB1, PLCB2, PLCB3, PLCB4, PLCD1, PLCG1, PLCG2, PLIN1, PLIN2, PLIN4, PLOD1, PLOD3, PLTP, PMAIP1, PMS2, PNLIP, PNP, PNPO, POLA1, POLA2, POLB, POLD1, POLD2, POLD3, POLD4, POLE, POLE2, POLE3, POLE4, POLH, POLL, POLN, POLR1A, POLR1B, POLR1C, POLR1D, POLR1E, POLR1H, POLR2B, POLR2C, POLR2D, POLR2E, POLR2F, POLR2G, POLR2H, POLR2I, POLR2J, POLR2K, POLR2L, POLR3A, POLR3B, POLR3C, POLR3D, POLR3E, POLR3F, POLR3G, POLR3GL, POLR3H, POLR3K, POMP, POMT1, POMT2, POP5, PPAT, PPOX, PPP1R17, PPP1R1B, PPP1R3E, PPP3R1, PRCP, PREP, PRF1, PRH1, PRIM1, PRIM2, PRKAA2, PRKAB2, PRKACG, PRKAG1, PRKAG2, PRKAG3, PRKDC, PRPS1, PRPS2, PSAT1, PSENEN, PSMA1, PSMA2, PSMA3, PSMA4, PSMA5, PSMA6, PSMA7, PSMA8, PSMB1, PSMB10, PSMB2, PSMB3, PSMB4, PSMB5, PSMB6, PSMB7, PSMB8, PSMB9, PSMC1, PSMC2, PSMC3, PSMC4, PSMC5, PSMC6, PSMD1, PSMD11, PSMD12, PSMD13, PSMD14, PSMD2, PSMD3, PSMD6, PSMD7, PSMD8, PSME1, PSME2, PSME3, PSME4, PTCH1, PTCH2, PTGIS, PTGS1, PTGS2, PTPRC, PXMP4, PYCARD, PYGL, RAD50, RAD51, RAD51B, RAD51C, RAD51D, RAD54L, RAG2, RARS1, RARS2, RASSF1, RASSF2, RASSF4, RASSF6, RBBP8, RBP2, RBPJ, RCL1, RCVRN, REN, REV1, RFC1, RFC2, RFC3, RFC4, RFC5, RFX5, RFXANK, RFXAP, RGS9, RHO, RIGI, RIMS1, RMI1, RMI2, RNASEH1, RNASEH2A, RNASEH2C, RORA, RORB, RORC, RPA4, RPN1, RPN2, RPP25, RPP40, RPS6KA2, RRM1, RRM2, RRM2B, S1PR2, SAG, SAT2, SAV1, SCARB1, SCD, SCD5, SCNN1A, SCNN1B, SCNN1G, SCP2, SCTR, SDC1, SDC2, SDHA, SDHB, SEC22B, SEC61A1, SEC61A2, SEC61B, SEC62, SEC63, SEPTIN4, SERPINA5, SETDB1, SFTPA2, SGCA, SGCB, SGCD, SGK1, SGPP1, SH2D2A, SHC4, SHH, SHMT1, SHMT2, SKIC3, SLC24A1, SLC27A4, SLC2A2, SLC3A1, SLC3A2, SLC4A1, SLC4A2, SLC4A4, SLC7A7, SLC7A8, SLC9A1, SMG7, SMO, SMPD1, SMUG1, SNAP23, SNAP25, SNAP29, SOCS2, SORD, SOS1, SOS2, SPTLC1, SPTLC2, SRP14, SRP19, SRP54, SRP68, SRP72, SRP9, SRR, STAG3, STAR, STAT4, STATH, STK3, STK36, STT3B, STX11, STX16, STX17, STX18, STX1A, STX1B, STX2, STX3, STX4, STX5, STX6, STX7, STX8, SUCLA2, SUCLG1, SUCLG2, SUFU, SULT1E1, SULT2B1, SUV39H1, SYCP3, SYT1, TAF1, TAF10, TAF11, TAF12, TAF13, TAF1L, TAF2, TAF3, TAF4, TAF4B, TAF5, TAF6, TAF6L, TAF7, TAF7L, TAF8, TAF9, TAF9B, TALDO1, TAP1, TAP2, TAPBP, TARS1, TAS1R1, TAS1R2, TAS1R3, TBP, TBPL1, TBPL2, TCF7, TCF7L1, TCIRG1, TEAD1, TEAD2, TEAD3, TEAD4, TECR, TENT4B, TG, TGFB2, TGFB3, TH, THBD, THBS2, THBS3, THOP1, TICAM2, TKT, TLR3, TLR5, TLR9, TNFRSF11A, TNFRSF13B, TNFRSF13C, TNFRSF17, TNFSF13, TNFSF13B, TNFSF14, TNNC1, TNNI3, TNNT2, TOB2, TOP3A, TOPBP1, TPI1, TPM1, TPM2, TPM4, TREM2, TRMU, TRPC1, TRPM6, TRPM7, TRPV5, TRPV6, TSHB, TSHR, TXNRD1, TYMS, TYR, TYRP1, UCK2, UGDH, UGT1A1, UGT1A6, UGT2B17, UGT2B7, UIMC1, ULK1, ULK2, UNC13B, UNG, UPF3A, UPP1, UQCR11, UQCRB, UQCRC1, UQCRC2, UQCRFS1, UQCRQ, URM1, UROD, UROS, UTP14C, UTP18, VAMP1, VAMP2, VAMP3, VAMP4, VAMP7, VAMP8, VKORC1, VKORC1L1, VTI1A, VTI1B, WNT1, WNT2, WNT3, WNT3A, WNT5A, WNT7A, WWC1, WWTR1, XIAP, XPA, XPC, XRCC1, XRCC2, XRCC3, XRCC4, XRCC5, XRCC6, YAP1, YKT6, ZAP70, ZMPSTE24
Column: 12864_2017_4423_MOESM1_ESM.xlsx-PI_DRIVER-dfer
Caption: Additional file **1**  Shows potential driver genes for each pathway and network. (XLSX 415 kb)

Paper: PMC5756345 (part 2 of 2)
